Paper: PMC7167679
Gene lists read by software from the paper's tables and supplementary files (Rummagene). Names were converted to human gene symbols, whatever the organism studied; row order is not kept.

Column: PMIC-11-64.nxml--Gene_symbol
Genes (13): G3BP2 SEC22B GOLM1 LAMTOR1 GLG1 G3BP1 SND1 FKBP3 STXBP1 L1CAM STX8 NUCB1 DRG1
